Source: Rummagene, which extracts columns of genes from supplementary tables. Genes are given as human symbols even where the study used another organism, and not in the table's order.

Genes (6): CLCN5, HUWE1, IRAK1, TMEM164, TMEM187, VSIG4
Column: ijms-17-01852.nxml--Gene
Caption: disorders such as RA or Systemic lupus erythematosus (SLE). These miRNAs are listed in **Table 2**  X-linked miRNAs associated with RA polymorphismsFoxp3CLCN5HUWE1VSIG4TMEM164Non coding geneTMEM187IRAK1

Paper: PMC5133852
